Gene lists read by software from the paper's tables and supplementary files (Rummagene). Names were converted to human gene symbols, whatever the organism studied; row order is not kept.

Genes (7): CDK1, CDK2, CDK4, CDK6, CDK7, CDK9, DYRK1A
Column: ijms-21-06350.nxml--Targeted_Kinase
Caption: compared to palbociclib and ribociclib, as additional interactions occur with other redundant CDK isoforms (**Table 1**)  Molecular pathways of kinases which are targeted by palbociclib, ribociclib and abemaciclib. The grading of affinity between CDKis and each target kinase is arbitrary expressed by -, no affinity; +, presence of affinity; ++, high affinity; +++, very high affinityCDK1CDK2CDK4CDK6CDK7CDK9GSK3 α/βCAMKII α/β/γDYRKPIM protein kinaseHIPKCAMK families

Paper: PMC7504705
